Source: Rummagene, which extracts columns of genes from supplementary tables. Genes are given as human symbols even where the study used another organism, and not in the table's order.

Genes (17): CLDN11, CNP, DISC1, ERBB3, ERBB4, MAG, MAL, MBP, MOBP, MOG, NRG1, PLP1, PMP22, PTPRZ1, QKI, SOX10, TF
Column: v1.xml-Table_1-Gene_symbol

Paper: PMC3622281
